Paper: PMC11252393
Source: Rummagene, which extracts columns of genes from supplementary tables. Genes are given as human symbols even where the study used another organism, and not in the table's order.

Column: 41420_2024_2090_MOESM1_ESM.pdf-4-Gene
Genes (11): BMP2, BMP4, CAMP, CYP24A1, CYP27B1, ELANE, HPRT1, PRTN3, TBP, TREML2, VDR
